Paper: PMC8832824
Source: Rummagene, which extracts columns of genes from supplementary tables. Genes are given as human symbols even where the study used another organism, and not in the table's order.

Column: 12967_2021_3227_MOESM4_ESM.xlsx-Sheet2-Unnamed_1
Caption: restricted to a total of 20 proteins (Additional file 1: Fig. S3a, Additional file **4**)  Additional file 4: Table S3. Relative expression of Epithelial and mesenchymal marker proteins across cell lines
Genes (20): DNMBP COL6A1 ANXA4 S100A14 LAMC2 EPCAM DSG3 ITGB6 LAMC1 KRT8 MUC1 SCNN1A KRT18 CDH1 SDC1 ZEB1 VIM ITGA5 FN1 ITGB4
